Gene lists read by software from the paper's tables and supplementary files (Rummagene). Names were converted to human gene symbols, whatever the organism studied; row order is not kept.

Genes (138): ACVR1B, TF, SESN2, MUC1, GCLC, TLR4, IREB2, NQO1, ANO6, ATP5MC3, PANX1, LPIN1, SLC38A1, ACSF2, ACSL3, ULK2, AKR1C3, FTMT, RPL8, G6PD, ISCU, IDH1, SOCS1, HSPA5, FANCD2, MT1G, ULK1, BRD4, CISD1, TGFBR1, PHKG2, CHAC1, EPAS1, NOX4, MAPK1, HMOX1, ATF3, NFE2L2, ACSL4, RB1, ZFP36, CISD2, EGLN2, MAPK14, LPCAT3, GLS2, BMAL1, FTH1, ENPP2, FH, MYB, CDKN2A, TNFAIP3, AKR1C2, VDAC2, FADS2, CARS1, ELAVL1, OTUB1, BACH1, CHMP5, SAT1, ALOX15B, GCH1, NCOA4, TMBIM4, SLC1A5, TFRC, BID, STAT3, KEAP1, MAPK8, ALOX15, ALOX12, MTOR, PROM2, FLT3, ALOX12B, IFNG, CDKN1A, PEBP1, BAP1, HMGB1, MAPK3, EGFR, PRKAA1, HSPB1, HILPDA, EMC2, SLC7A11, ALOXE3, MIOX, ALOX5, HIF1A, DPP4, CAV1, HSF1, NFS1, PRKAA2, GOT1, ATG3, ATF4, TP63, TFR2, ATG7, CS, CBS, ATM, CA9, SRC, NF2, PML, PGD, SCP2, BECN1, MAPK9, CHMP6, PIK3CA, AKR1C1, CDO1, LAMP2, CD44, AIFM2, YY1AP1, GPX4, LONP1, SQSTM1, SCD, ATG13, ZEB1, TP53, HELLS, PRDX6, ABCC1, MTDH, ATG5, SLC40A1, SLC3A2
Column: Table_2.xlsx-All_validated_FRGs-PTGS2
Caption: Immunohistochemistry results of SCD in tissue microarray  Click here for additional data file

Genes (104): SETD1B, HMOX1, RRM2, HBA1, YWHAE, GDF15, SLC2A12, PLIN4, RGS4, MAP3K5, PCK2, SESN2, ALOX12, IL33, SLC7A5, TFRC, BNIP3, OXSR1, AURKA, CEBPG, NNMT, SP1, EIF2S1, SRXN1, MAFG, GPX2, SLC7A11, PTGS2, CAPG, VLDLR, XBP1, TSC22D3, SLC2A8, ATF3, STMN1, DRD4, NFE2L2, ALOX5, HMGB1, DUSP1, ALOX15, MAPK14, NOS2, ELAVL1, FTL, STEAP3, TXNRD1, SLC3A2, ATP6V1G2, VEGFA, GABPB1, IREB2, SELENOS, HERPUD1, ANGPTL7, TUBE1, DDIT3, ASNS, HAVCR1, NGB, HNF4A, AGPAT3, TXNIP, TRIB3, FTH1, IL6, SLC1A4, PRDX1, HSD17B11, DRD5, CXCL2, KLHL24, EIF2AK4, HIC1, UBC, RIPK1, ACSF2, SLC40A1, CBS, LURAP1L, ARRDC3, RELA, ALB, GPT2, CHAC1, HSPB1, ATF4, TFAP2C, MT3, RPL8, TF, ZFP69B, SLC2A3, GPX4, NCF2, SLC2A1, PSAT1, JDP2, SLC2A6, ATP5MC3, HAMP, ZNF419, DDIT4, SLC2A14
Column: Table_2.xlsx-1_info_marker-Symbol
Caption: Immunohistochemistry results of SCD in tissue microarray  Click here for additional data file

Genes (103): HNF4A, TUBE1, EIF2AK4, SLC7A11, RELA, ATP6V1G2, SETD1B, DUSP1, GDF15, GABPB1, GPT2, TRIB3, ALOX5, HAMP, HSPB1, YWHAE, SLC2A1, CEBPG, SLC40A1, ANGPTL7, FTL, ALOX12, TFAP2C, SP1, ALB, PTGS2, ATF3, CXCL2, IL33, ARRDC3, LURAP1L, TXNIP, JDP2, MAPK14, NGB, TSC22D3, ZFP69B, DDIT3, UBC, RIPK1, ALOX15, HMGB1, TF, GPX4, TXNRD1, DRD5, HIC1, STEAP3, IREB2, FTH1, NCF2, RGS4, AURKA, NNMT, IL6, BNIP3, STMN1, SLC2A14, GPX2, ZNF419, ATF4, XBP1, RRM2, MT3, SELENOS, PSAT1, VEGFA, SRXN1, NOS2, SLC2A3, DRD4, ACSF2, DDIT4, HBA1, SLC2A12, RPL8, HERPUD1, MAP3K5, HSD17B11, ELAVL1, KLHL24, OXSR1, SLC3A2, PLIN4, CBS, NFE2L2, SESN2, TFRC, SLC7A5, MAFG, SLC1A4, AGPAT3, HMOX1, ATP5MC3, PCK2, SLC2A6, SLC2A8, PRDX1, VLDLR, ASNS, CAPG, CHAC1, EIF2S1
Column: Table_2.xlsx-1_info_marker-HGNC_ID
Caption: Immunohistochemistry results of SCD in tissue microarray  Click here for additional data file

Genes (104): G6PD, ZEB1, ULK2, LPCAT3, SLC1A5, NOX4, NOX5, LPIN1, IFNG, ELAVL1, MAPK14, WIPI2, RPL8, MIOX, BACH1, HIF1A, DUOX2, GABARAPL1, NRAS, FBXW7, MAPK9, SCP2, HMGB1, BAP1, MAPK8, NOX3, MAPK3, SOCS1, ACVR1B, MTDH, ATG4D, EGFR, TLR4, CS, EPAS1, SIRT1, CYBB, DNAJB6, PHKG2, WIPI1, TFR2, PANX1, PRKAA1, BID, TGFBR1, DUOX1, SAT1, ATG16L1, CDKN2A, ULK1, ALOX12B, LONP1, ATG3, YY1AP1, TF, GABARAPL2, ATP5MC3, PEBP1, HMOX1, ABCC1, ATF3, FLT3, CHAC1, CARS1, ACSL4, NCOA4, KRAS, ALOX15, IREB2, ANO6, VDAC2, HILPDA, ATG7, ATG13, ATM, MAP1LC3A, PGD, PIK3CA, ALOXE3, ACO1, SLC38A1, DPP4, KEAP1, BECN1, TP53, ALOX15B, EMC2, ALOX12, GOT1, MAPK1, EGLN2, NOX1, HRAS, PRKAA2, SNX4, ALOX5, IDH1, ACSF2, CDO1, TFRC, ATG5, TNFAIP3, GLS2, MYB
Column: Table_2.xlsx-1_info_driver-Symbol
Caption: Immunohistochemistry results of SCD in tissue microarray  Click here for additional data file

Genes (105): GOT1, NOX3, CARS1, LONP1, MIOX, CS, WIPI2, ZEB1, ATG4D, TF, ALOX12, RPL8, ATG16L1, ALOX12B, PHKG2, ATG5, TFRC, PGD, GABARAPL2, GLS2, ALOX15B, EGFR, CDO1, MAPK3, ALOX15, VDAC2, TAFAZZIN, SIRT1, PRKAA1, WIPI1, ULK2, GABARAPL1, ATG13, ATG7, PIK3CA, BACH1, SLC1A5, DPP4, IREB2, BAP1, BECN1, ATP5MC3, BID, DUOX2, ATF3, ATM, EPAS1, NCOA4, SOCS1, TNFAIP3, ACSL4, NRAS, CYBB, PANX1, DNAJB6, SAT1, SNX4, SLC38A1, IFNG, HRAS, FLT3, G6PD, ACVR1B, TGFBR1, KEAP1, HIF1A, YY1AP1, MAPK8, TP53, NOX1, IDH1, ACO1, MAPK1, HMGB1, CHAC1, MAP1LC3A, KRAS, TFR2, NOX4, EGLN2, LPCAT3, NOX5, HILPDA, ATG3, MAPK14, ULK1, HMOX1, ALOXE3, ACSF2, ABCC1, TLR4, SCP2, PEBP1, EMC2, MAPK9, FBXW7, ELAVL1, CDKN2A, MTDH, DUOX1, MYB, LPIN1, ANO6, ALOX5, PRKAA2
Column: Table_2.xlsx-1_info_driver-HGNC_ID
Caption: Immunohistochemistry results of SCD in tissue microarray  Click here for additional data file

Genes (61): OTUB1, NFS1, NQO1, HELLS, PML, SRC, NFE2L2, ENPP2, MUC1, HMOX1, PROM2, MTOR, CD44, BMAL1, HSPA5, ATF4, AKR1C1, CHMP6, CHMP5, ACSL3, GPX4, CDKN1A, STAT3, CA9, CAV1, FH, AKR1C3, PLIN2, FANCD2, LAMP2, CISD2, SQSTM1, HSF1, RB1, SLC7A11, SCD, PRDX6, SLC3A2, SESN2, HIF1A, MT1G, AIFM2, TP53, VDAC2, ISCU, HSPB1, CBS, FTH1, GCLC, FTMT, SLC40A1, TMBIM4, ZFP36, AKR1C2, NF2, JUN, BRD4, CISD1, GCH1, FADS2, TP63
Column: Table_2.xlsx-1_info_suppressor-Symbol; Table_2.xlsx-1_info_suppressor-HGNC_ID
Caption: Immunohistochemistry results of SCD in tissue microarray  Click here for additional data file

Paper: PMC8455063
